Source: Rummagene, which extracts columns of genes from supplementary tables. Genes are given as human symbols even where the study used another organism, and not in the table's order.

Genes (677): A1BG A2ML1 ABCA13 ABCB11 ABLIM1 ABTB1 ABTB2 ACSL6 ACTN4 ACTR1A ADAM12 ADAM9 ADAMTS20 ADCYAP1 AEBP1 AGAP3 AHDC1 AHNAK AJAP1 ALPL AMBP ANAPC5 ANGPT2 ANHX ANKMY2 ANKRD13D ANKRD9 ANPEP ANXA7 AOC2 APEX1 ARFRP1 ARHGAP20 ARHGAP42 ARHGEF28 ARHGEF40 ARHGEF7 ARL6IP6 ARMC1 ARNT ARRB1 ARSD ASB11 ASNS ASTN2 ATF5 ATF6 ATG5 ATN1 ATOH1 ATP2A2 ATP5F1B ATP5F1E ATP6V0E1 AVL9 AZU1 B4GALT3 BCAS2 BCCIP BCL2L13 BDH2 BECN1 BEST3 BHMT2 BICRA BLOC1S6 BLTP2 BLVRA BMP1 BMP2K BRAF BRD10 BRIP1 BTBD2 BUB1 C2orf80 C9orf72 CACNB2 CADM1 CAMK4 CAMSAP2 CASKIN1 CASP10 CASP12 CASR CBS CCDC150 CCDC160 CCDC18 CCDC187 CCDC38 CCDC50 CCDC85C CCN4 CCNK CD101 CD200 CD300LG CD52 CDC37 CDH22 CDHR5 CDK2AP1 CDK6 CDKN1C CELF4 CEP15 CEP41 CEP95 CETP CFAP36 CFL1 CHCHD7 CHMP2B CHPT1 CHRNA4 CHST4 CIB2 CIMAP1B CIRBP CKAP5 CKM CLN6 CLOCK CMTM1 CNGA1 CNTNAP2 COL27A1 COL5A3 COPS4 COQ8A COX11 CPEB3 CPSF7 CRB2 CRB3 CREG2 CRP CSF1 CSF2RA CSGALNACT2 CSK CST1 CSTF2T CTNS CYB5R5 CYLC1 CYP19A1 CYP1A2 CYP4V2 CYTH3 DAB2IP DAPK3 DBP DCLK1 DDA1 DDIT4 DDR2 DDX50 DGKE DGKG DHRS7B DIP2A DKK3 DLGAP4 DMPK DNAH3 DNASE1 DOK3 DOT1L DPF3 DPP8 DPP9 DRAXIN DRD3 DZIP3 EBP EGR1 EID2B EIF3M EIF4B ELAVL3 ELK1 EML3 EMP3 ENHO EP400 EPB41L1 EPHA1 EPHA6 EPS8L1 ERAP2 ERBB2 ERBIN ERCC3 EREG ERI2 ERLEC1 ESAM ETV6 EXOC8 FAM162A FAM185A FAM219B FANCB FBRSL1 FBXL18 FBXO2 FBXO3 FGD4 FGF11 FGFR1OP2 FGFRL1 FHIP1A FLNA FLT3LG FLVCR1 FMO3 FOXK1 FOXM1 FOXO4 FUCA1 FUT8 FYN GAREM2 GAS1 GAS2L1 GATA2 GBP5 GBP6 GCC1 GDF11 GDNF GFAP GFPT1 GGA3 GGCX GIGYF1 GJB5 GLP1R GLUL GLYR1 GNG8 GNGT1 GOLGB1 GP2 GPER1 GPR137 GRIK5 GRM8 GSDME GSTCD GUCA1C HACL2 HCFC1 HDAC7 HEATR9 HECTD2 HEY2 HIC2 HIF3A HINT1 HIP1R HIPK2 HLA-DRB4 HMGB3 HMGCS1 HMGN2 HNRNPA2B1 HNRNPC HNRNPUL1 HOXD10 HS6ST1 HSD17B11 HSD17B14 HSPB3 HTR1B HTR2A HVCN1 IARS1 IBSP IFNA17 IKZF1 IL17RB IL9R ILDR1 ILF3 ILRUN IMMT IPO8 ITGB5 ITPKB ITSN1 JADE1 JCHAIN JUND KANSL1 KANSL3 KASH5 KATNAL2 KCNJ10 KCNQ5 KHDRBS1 KHNYN KIF1C KISS1 KLC2 KLHDC1 KLHL27 KLHL5 KLK8 KMT5B KRIT1 KRTAP1-1 LAG3 LCOR LDLRAP1 LEF1 LHX2 LMO2 LMO3 LPA LRFN4 LRP1 LRPPRC LRRC19 LTBR LUM LY6K LYPD5 LYPLAL1 MAD2L1BP MAGEA8 MAGI3 MAP2K2 MAP3K10 MAP3K6 MAPK3 MAPK8IP3 MARVELD1 MBD3 MBTPS2 MCTS1 MED4 MED7 MID1IP1 MIDEAS MIGA1 MMP15 MMP25 MMRN2 MOB4 MRC1 MRPL41 MRPL42 MRPS26 MS4A6A MSX1 MSX2 MT-ATP6 MT-CO1 MT-CO2 MT-ND2 MT-ND4 MT-ND5 MT1F MT1M MTAP MTMR10 MTMR3 MUC5B MUC8 MYH1 MYO10 MYO15B MYORG MYSM1 MZB1 N4BP2L1 NAA16 NANOS3 NAV1 NCDN NCOA3 NCS1 NDE1 NDFIP2 NF2 NFIC NFKBIB NGDN NHLRC3 NKAPD1 NKD2 NKX2-3 NLGN3 NLGN4Y NLRP1 NOP16 NOS1 NOTCH2 NOTCH4 NPAS3 NPY2R NR5A2 NR6A1 NRG2 NRN1 NRXN3 NT5DC1 NTNG2 NUP133 NUP98 NYNRIN OBP2A OCIAD1 ODAD3 OGA OPA1 OPHN1 ORC1 OSBPL8 PABPC1 PADI4 PARP11 PARVB PAX6 PCGF5 PCMT1 PCNX1 PCSK6 PDE6D PDGFD PDLIM4 PDLIM7 PECAM1 PFDN4 PGAP1 PHLDA2 PIANP PIK3R4 PIWIL2 PLA2G5 PLCB3 PLEKHB2 PLG POF1B POFUT1 POLR1G POM121C POU4F1 PPP1R2 PPP1R26 PPP2CB PPP4R4 PPT1 PRELP PREX1 PRKAR2A PRKD2 PRMT8 PRRC2C PRRG2 PSMA5 PSMC6 PSMD11 PSPH PTOV1 PTPN23 PTPRN2 PTPRO PUM1 PXDC1 PXN PYGO1 PYGO2 QKI RAB11FIP3 RAB2A RAB39A RABL6 RAG2 RALGPS1 RANBP3 RAPH1 RASGRP3 RASIP1 RBBP9 RBCK1 RBM3 RBM5 RBM6 RCAN1 RECQL4 REV1 RGS14 RHOJ RHOQ RIPOR3 RND2 RNF130 RNF14 RNF141 RNF17 RNF5 RPAIN RPL38 RPS6 RRBP1 RREB1 RTKN S100A5 SALL3 SAMD1 SARNP SASH1 SBSPON SCIN SCN2B SDCCAG8 SEC14L4 SEC22A SELENOI SEPTIN6 SEPTIN9 SERPINA1 SFTPB SGIP1 SH3GLB2 SH3PXD2A SIM2 SIRT5 SKIL SLC12A9 SLC16A6 SLC17A1 SLC18A2 SLC22A23 SLC25A29 SLC25A4 SLC25A48 SLC26A1 SLC39A8 SLC44A5 SLC4A2 SLC5A3 SLC60A2 SLC6A6 SLC8B1 SLFN5 SMIM19 SMYD3 SNRNP48 SNX33 SOAT1 SOS2 SOX9 SPCS1 SPIN3 SPOCK3 SPZ1 SRGAP1 SRP54 SRP72 SRRM2 SST STAMBPL1 STARD5 STAT4 STIM1 STK11 STMN1 STMN4 STS SUCLG2 SULT1E1 SYNCRIP SYNJ2 SYTL3 SYTL4 SZRD1 TAB1 TAC1 TAF1L TAF6L TAF7 TAFA1 TAOK2 TARS1 TATDN3 TBC1D16 TBX5 TCAIM TCERG1 TCF3 TCTN2 TET2 TFE3 TFEB TFG TGFBI THRA THTPA THUMPD3 TIMM23B TIMM44 TKFC TM4SF1 TMEM106C TMEM150B TNFRSF10C TNPO1 TOR1AIP1 TOR1AIP2 TP53BP1 TP73 TPM3 TPPP TRAM1L1 TRAPPC13 TRIP10 TRMT5 TRPS1 TRUB1 TSPAN9 TSSK6 TTC14 TTC38 TUBGCP3 TXNDC9 U2AF2 UBASH3B UBLCP1 UQCRC2 USP42 VAMP7 VAPA VASP VCAN VPS53 VSTM4 VTI1A VWA7 WFIKKN2 WWC1 XAGE3 XRCC6 XYLB YIPF2 YIPF5 YWHAB YWHAZ ZCCHC2 ZDHHC19 ZEB1 ZEB2 ZFHX3 ZFR ZNF219 ZNF222 ZNF25 ZNF267 ZNF280A ZNF512 ZNF563 ZNF580 ZNF592 ZNF667 ZNF681 ZNF688 ZNF7 ZNF706 ZNF749 ZNF853 ZNF91 ZSCAN10 ZSCAN20
Column: 41598_2018_20959_MOESM2_ESM.xlsx-Supplementary_Table_S5-Unnamed_21
Caption: Supplementary Dataset 1

Genes (224): ABCA3 ABCD1 ABHD2 ABR ACTR1B ADCY2 ADD1 ADGRB2 ADGRB3 ADGRL3 AKAP1 AKAP9 ANAPC5 ANXA11 ANXA13 AP3B2 APBA2 ARID1A ASXL1 ASXL2 ATG13 ATMIN ATP13A2 ATP1A1 ATP2B1 ATP6V0A1 ATP6V0D1 BABAM1 BICD2 BRD2 BRINP1 BTBD8 BTN2A1 C11orf68 CADM3 CAMK1D CAMK2B CAMK2G CAP2 CBX7 CCK CDC42BPA CDS1 CEP350 CERS6 CHRM3 CLCN3 COX11 CPEB1 CSRNP3 CTNNA3 CX3CL1 CYFIP2 DHPS DIO2 DNASE1L1 DOP1A DSTYK DUSP3 ELMO1 ENC1 EPHB6 EPRS1 ESPL1 ETNK2 ETV5 FAIM2 FAM131A FAM193A FBXW7 FGF9 FSD1 FXYD6 GABBR2 GABRA1 GAP43 GAS2L1 GGA2 GGA3 GLG1 GPAA1 GPR32 GRAMD1B GRIA2 GTF3C1 HBE1 HIGD2A HOMER1 HTR2A INSR IPO9 JOSD1 KAZN KCNB2 KCNJ1 KCNK1 KMT5B KRT16 LAMC1 LAPTM5 LRRN3 LUC7L3 MACF1 MACIR MADD MAGI2 MARCHF3 MEF2A MGRN1 MPHOSPH8 MPRIP MPZL1 MVB12B MYCBP2 MYH7 MYO3A MYO6 NCOR2 NKTR NLK NPEPPS NPM3 NPRL3 NPTX1 NR1D2 NRGN NRIP3 NRXN1 NRXN2 NTRK3 OGDH OTOR PAK3 PAPSS1 PARM1 PCBP2 PCDH1 PCDH17 PCDH9 PCDHB11 PCGF2 PDP1 PFKP PGBD5 PHYHIP PKM PLD3 PPFIBP1 PPP1R9A PRDM2 PRKAR1B PRKCZ PRPF8 PSMD2 PSMD3 PUM1 PWP1 RAB15 RAB26 RAP1GAP RASGRP1 RBFOX1 RBFOX2 RCN2 REEP1 RGS4 RNF13 RNF187 RPH3A RRAGC RRBP1 RYBP S100A11 SCAMP1 SCAMP5 SCD SCN2A SECISBP2L SERINC3 SETD5 SEZ6L2 SF3B1 SIPA1L1 SIRPA SLC25A6 SLC38A1 SLIT2 SLITRK5 SNCB SORBS2 SORL1 SPAG9 SPOP STX16 STX1A SULT4A1 SYN1 SYNGR1 SYNGR3 SYT11 TAF6 TCF4 TECPR2 THY1 TMED2 TMEM151B TPBG TRIO TSFM TUBGCP2 UGCG UROD USH1C USP4 VIPR1 VPS51 WASHC4 WIPF2 WIPI2 YWHAB ZC2HC1A ZNF148 ZNF292 ZNF638
Column: 41598_2018_20959_MOESM2_ESM.xlsx-Supplementary_Table_S5-Unnamed_25
Caption: Supplementary Dataset 1

Genes (117): ADAMTS1 ADAMTS8 AFF4 AMFR APLP2 ARHGAP18 ARHGAP5 ARID3A ARRB1 AS3MT ATOSA ATXN7L1 AZI2 B3GALNT1 BGN BTNL9 C11orf58 C6orf62 CANX CAPN7 CAPRIN1 CCNG2 CDC37L1 CDH2 CEPT1 CERCAM COPS8 COX20 CREBL2 ECM2 EIF1AX EMC7 ERCC5 ETV1 FDFT1 FKBP5 FLT1 FRMD3 GFAP GSR HACD3 HBS1L HNRNPC HOMER3 HSPA5 HSPD1 KIF5C KLHL27 LIN7C LPIN1 LRRC69 LZTS2 MCAM MCPH1 ME2 MINDY2 NACA NCBP1 NFIB NIFK NNT ODC1 ORMDL3 PCMTD1 PDE4B PDPR PIK3C2A PIK3CA PLEKHF2 PPP6R2 PSMD10 PTGR1 RAB10 RAB12 RAB5A RABL3 RB1CC1 RBBP4 RHEB RHOA RHOQ RORB RPS6KA5 SAR1A SCARB1 SDHC SEC22B SEL1L3 SELENOT SFI1 SH3BGRL SLC5A6 SLITRK2 SNX3 SPRED1 TAF9B TFCP2 TMBIM6 TMED2 TMEM50B TMEM9B TNRC6A TOB1 TOR1AIP1 TRMT5 TSLIG2 TSPAN31 TYW3 UBL3 UBXN4 USP46 VTI1B YAF2 ZBTB10 ZEB1 ZFAND5 ZNF718
Column: 41598_2018_20959_MOESM2_ESM.xlsx-Supplementary_Table_S5-Unnamed_29
Caption: Supplementary Dataset 1

Genes (1739): AAK1 AASS ABCA1 ABCA5 ABCA8 ABCB8 ABCC1 ABCC8 ABHD6 ABL1 ABLIM1 ABT1 ACACB ACADS ACHE ACKR3 ACOT7 ACR ACSBG1 ACSF2 ACSL3 ACTA2 ACTL6B ACTN1 ACTR10 ACTR3B ADAM17 ADAM22 ADAM23 ADCY1 ADCY2 ADD3 ADGRG1 AEBP1 AGO3 AGPAT4 AGT AHCYL1 AHNAK AHNAK2 AIF1 AIM2 AIMP2 AJAP1 AKAP6 AKAP9 AKR1C4 AKT3 AKTIP ALAS1 ALCAM ALDH18A1 ALDH3B2 ALDOA ALG5 ALKBH1 ALMS1 AMPH ANGPT1 ANKFY1 ANKRD2 ANKRD34C ANKRD36 ANKRD36B ANKRD46 ANO3 ANP32B ANXA2 ANXA3 ANXA6 AP1G1 AP1G2 AP2S1 AP3B2 AP3S1 AP4M1 AP4S1 APAF1 API5 APLNR APOA1 APOC1 APOL5 APOO AQP1 AQP4 ARCN1 ARF3 ARF5 ARG2 ARHGDIG ARHGEF15 ARHGEF18 ARHGEF40 ARHGEF9 ARIH2 ARL10 ARL8B ARMC9 ARMCX5 ARPC5 ARPC5L ARSJ ARSK ASAH2B ASAP3 ASB5 ASCL1 ASIC1 ASIC2 ASL ASNS ATAT1 ATF7IP2 ATN1 ATP10A ATP11A ATP1A1 ATP1A2 ATP2A2 ATP2A3 ATP2B2 ATP2B3 ATP4B ATP5F1B ATP5MC1 ATP5MC3 ATP5MJ ATP5PB ATP5PF ATP6V0B ATP6V0E1 ATP6V1A ATP6V1D ATP6V1E1 ATP6V1G2 ATP6V1H ATP8A2 ATP8B1 ATR ATRNL1 ATRX ATXN10 AVIL AVL9 B2M B4GALNT1 B4GALT1 B4GALT6 BABAM1 BABAM2 BAIAP2 BAX BAZ2A BBX BCKDK BCL11B BCS1L BEND5 BEX4 BIN3 BLVRA BLVRB BMERB1 BMP1 BPIFA1 BPY2 BRD2 BRD3 BSDC1 BSN BTBD18 BTBD8 BTG3 BUB1 C16orf95 C18orf54 C1GALT1 C1orf216 C5orf22 CA9 CABP1 CACFD1 CACNA1B CACNA2D3 CACNG3 CACYBP CADM3 CALB1 CALCA CALM1 CALR CALY CAMK1G CAMK4 CAMKK2 CAMSAP1 CAMTA1 CANT1 CAP2 CAPRIN2 CAPZA2 CARTPT CASD1 CASP10 CASP7 CAV1 CAVIN1 CBLB CCAR2 CCDC177 CCK CCL18 CCL8 CCNA1 CCNB1 CCNE1 CCNH CCT4 CCT5 CD200 CD2AP CD3D CD40 CD44 CD58 CD74 CD93 CD99 CDC14A CDC14B CDC16 CDC20 CDC27 CDC37 CDC42 CDC42BPA CDC42EP2 CDC42EP4 CDH13 CDH18 CDH22 CDH7 CDH8 CDK10 CDK13 CDK14 CDK19 CDK2AP1 CDK5 CDK7 CDK8 CDKN2C CDKN3 CEBPB CENPN CEP135 CEPT1 CFI CFLAR CFP CGREF1 CGRRF1 CHAF1B CHD1 CHD2 CHD7 CHGA CHGB CHKA CHN1 CHPF2 CHRM1 CIAPIN1 CIC CISH CITED1 CLCN4 CLDN17 CLEC11A CLEC12A CLEC1A CLEC7A CLIC4 CLINT1 CLMN CLTC CLUL1 CMAS CMKLR1 CMTM6 CNGA3 CNIH3 CNIH4 CNKSR2 CNN2 CNPY2 CNTNAP2 COA1 COBLL1 COCH COL10A1 COL1A1 COL27A1 COL4A1 COL4A3 COL4A6 COL5A2 COL6A1 COLEC12 COMMD10 COMMD3 COPS4 COQ3 COQ6 CORO1A COTL1 COX11 COX7A1 COX7B CPD CPM CPNE6 CPQ CPVL CRELD2 CRISP1 CRMP1 CRYBG2 CRYM CSE1L CSF1 CSGALNACT2 CSHL1 CSNK1A1 CSNK2A1 CSNK2A2 CSPG4 CSRNP3 CSRP1 CSTF2 CTDP1 CTDSP1 CTDSP2 CTRC CTSA CTSG CUEDC2 CUL3 CWH43 CXCL2 CXCR4 CYBB CYCS CYLD CYP2C18 CYP2C8 CYP2C9 CYP3A43 CYP3A5 CYP4F12 CYP4F2 DAAM1 DAAM2 DAP3 DBF4B DBI DBR1 DBT DCAF6 DCC DCN DCTN3 DDB1 DDIT4 DDR2 DDX1 DDX19A DDX3X DEFB125 DEPDC1B DEPDC5 DGKH DGKI DHPS DHRS3 DHX57 DICER1 DIMT1 DIO2 DKK4 DLG3 DLGAP1 DMAC1 DMXL2 DNAAF11 DNAAF5 DNAH6 DNAI1 DNAJA2 DNAJC22 DNAJC6 DNAJC9 DNASE1L1 DNASE2B DNM1L DNM3 DNMT3B DNPH1 DOK5 DPCD DPEP2 DPP6 DPY19L1 DPYS DPYSL4 DRICH1 DSG1 DTNA DUS1L DUSP1 DUSP4 DUSP6 DYNC1I1 DYNLL1 DYNLT3 DYRK2 DZANK1 DZIP3 E2F5 EBP ECI1 ECM2 ECPAS ECRG4 EDA EDEM1 EEF1A2 EEF1D EFCAB14 EFCAB7 EFEMP2 EFR3B EGFL6 EGFR EGLN3 EGR1 EHBP1 EIF2B3 EIF3G EIF3K EIF5 ELAC1 ELAVL4 ELF4 ELL3 ELMO2 ELOVL5 EMC4 EMC9 EMCN EMID1 EMILIN2 EML3 EMP1 ENC1 ENDOD1 ENGASE ENO1 ENO2 ENTPD1 ENTPD5 ENTREP2 EP300 EPC1 EPHA5 ERBB3 ERBIN ERC2 ERCC8 ERF ERICH3 ERO1A ESPNL ESR1 ESR2 ETFDH EXOC7 EXOSC4 EXPH5 EXTL3 EYA2 EZR F5 F8 FABP3 FADS2 FAM107A FAM111A FAM149B1 FAM162A FAM163A FAM171A2 FAM174B FAM181B FAM234B FAR2 FASTKD3 FAT1 FBP1 FBXO28 FBXO3 FBXO32 FBXO34 FBXO4 FBXO40 FBXW12 FCER2 FCGR2C FCMR FDFT1 FECH FEN1 FEZ2 FGF13 FGF14 FGF18 FGF6 FGFR1 FGFR2 FGFR3 FHDC1 FHL2 FHOD3 FIG4 FKBP1B FKRP FLCN FLT1 FLT3 FN3KRP FNBP1 FNDC4 FOSB FOXD1 FOXH1 FOXJ3 FOXM1 FOXO1 FPR1 FRYL FUS FUT7 FYCO1 FZD5 G3BP1 G6PD GABRA5 GABRB2 GABRB3 GABRG2 GADD45GIP1 GALNT14 GAP43 GARIN5B GAS1 GAS2L1 GATB GBP1 GBX1 GCAT GCG GCNT2 GDAP1 GEMIN2 GET1 GFAP GFER GIMAP6 GINS3 GJA1 GJA4 GJB1 GJB3 GLG1 GLI3 GLIPR1 GLO1 GLRA3 GLRB GLRX GLRX2 GLS GLTP GLUL GNAL GNB5 GNG3 GOLGB1 GOLIM4 GORASP1 GOSR2 GOT1 GOT2 GPCPD1 GPD1L GPHN GPM6B GPN1 GPNMB GPR162 GPR173 GPR183 GPR19 GPR22 GPSM3 GRAMD2B GREB1L GREM2 GRIA1 GRIN1 GRM8 GRP GRPEL1 GSN GSS GSTA4 GSTT4 GTF2E2 GTSE1 GUCA1A GUCY1B1 GYG1 GYPA H1-2 H2AC15 H2AC17 H2AC25 H2AX H4C4 HACD3 HADHA HAGH HAPLN2 HAUS2 HBB HBE1 HCCS HDAC7 HEATR1 HEATR4 HECTD4 HES1 HIF3A HIGD1B HIKESHI HINFP HINT1 HIP1 HIP1R HIPK2 HK1 HLA-DPB1 HLA-DQA1 HLA-DRB4 HLA-E HLA-F HLA-G HMG20B HMGCR HMGN5 HOPX HPCA HPCAL4 HPGD HPRT1 HRK HS6ST3 HSD11B1 HSD17B7 HSP90AB1 HSPA12A HSPB7 HSPH1 ICAM5 ID2 ID3 ID4 IDE IDH3G IFI16 IFNA8 IFNG IFNW1 IGFBP3 IGFBP5 IGFBP7 IGFLR1 IL13RA1 IL17RB IL1R1 IL1RAP IL6R IL6ST IMPDH2 INA INPP4A INPP5F INSIG2 INTS14 INTS15 IP6K2 IQCK IQGAP1 IRAG1 IRAK4 ISCA1 ISYNA1 ITGA6 ITGA7 ITGAD ITGAX ITGB4 ITGB5 ITGB8 ITPKB ITPRIPL2 JCAD JUNB KALRN KANK2 KARS1 KAT2B KAT6B KATNB1 KCNA1 KCNA10 KCNE1 KCNE3 KCNF1 KCNH1 KCNJ5 KCNJ6 KCNN3 KCNQ2 KCNQ3 KCTD2 KDM1A KDM5A KIAA0408 KIAA0753 KIAA1549 KIF1C KIFAP3 KIFBP KLF15 KLF2 KLF4 KLF9 KLHL24 KLHL26 KMT2A KNG1 KNOP1 KPNA1 KPNA2 KPNA6 KPNB1 KRIT1 KRT222 KTN1 LAD1 LAGE3 LAMB1 LAMP2 LAMP5 LAMTOR3 LARGE1 LARP4B LCAT LDB2 LDHA LDOC1 LEFTY1 LGALS8 LGI1 LGMN LGR5 LGSN LIAS LIFR LILRB4 LIMK2 LIN28B LLGL2 LOC728392 LPP LRIG1 LRP2BP LRP4 LRPPRC LRRFIP1 LSM5 LSR LTBP1 LUC7L3 LURAP1 LYN LYPLA1 LYRM9 MACF1 MAFF MAGEL2 MAGI1 MAGOHB MAP2 MAP2K1 MAP2K4 MAP3K13 MAP3K20 MAP3K9 MAP4 MAP4K1 MAP4K5 MAPK11 MAPK1IP1L MAPK8IP3 MAPKAPK3 MAPRE3 MARCHF3 MARCHF6 MARCHF8 MARK1 MASP2 MBOAT7 MBTPS1 MBTPS2 MCAM MCF2L MCM10 MCM7 MCTP1 MDFIC MDH1 MDM2 ME3 MED13L MED14 MED27 MED6 MEF2A MEF2C MELTF MEST MET MFAP3L MFGE8 MIA3 MICAL1 MICAL2 MICALL2 MICU1 MID1 MID1IP1 MINDY1 MIS18BP1 MKKS MKRN1 MLC1 MLLT11 MMD MME MMP1 MMP2 MNMIP1 MOAP1 MOB3B MOBP MOCOS MOXD1 MPP1 MPV17 MR1 MRM2 MRPL15 MRPL16 MRPL17 MRPL55 MRPL58 MRPS11 MRPS30 MRPS7 MSI2 MSN MST1 MSX1 MTHFR MTMR4 MTOR MTUS1 MTX2 MUC1 MUC15 MVB12B MXI1 MYCN MYH11 MYH7 MYL12B MYLK MYO10 MYO16 MYO3A MYO5A MYOF MYOM1 MYRF MZT2B NACC2 NAIP NANS NAP1L2 NAPA NARS2 NAV2 NAV3 NCALD NDE1 NDRG3 NDRG4 NDST3 NDUFA1 NDUFA2 NDUFA7 NDUFAB1 NDUFB2 NDUFB8 NDUFS7 NECAP1 NECAP2 NEDD1 NEFH NEFL NEFM NEK7 NELFCD NELL1 NELL2 NET1 NEU1 NF2 NFASC NFAT5 NFIB NFKBIA NFX1 NGLY1 NHERF1 NHLRC2 NIPBL NIT1 NIT2 NKAIN1 NKTR NLE1 NLN NME1 NMNAT2 NNT NOL3 NOL4 NOL8 NOS1AP NOTCH1 NOTCH2 NOVA1 NOX4 NPAS2 NPAS3 NPDC1 NPTX2 NPTXR NPY NPY2R NR1D2 NR2F2 NRBF2 NRG1 NRIP3 NRL NRN1 NRXN1 NRXN3 NSFL1C NSG1 NSL1 NSUN6 NT5M NTRK2 NUDT11 NUDT2 NUDT9 NUMA1 NUP160 NUP188 NUP50 NUP58 NVL OAS1 OASL OCA2 OCLN OGDH OGDHL OGG1 OGN OLFM1 OLFML1 OLIG2 OMD OPA1 OPCML OPN3 OR2F1 ORAI2 ORC5 OSBPL11 OXLD1 P2RX5 P2RX6 P2RY14 P3H4 P4HTM PABPC1 PABPC3 PACRG PADI2 PAK2 PAM PAQR5 PAQR6 PARD3 PARL PARP12 PARP2 PARP8 PARP9 PARPBP PATJ PAWR PBRM1 PBXIP1 PCBP2 PCBP4 PCCA PCDH8 PCDHGA4 PCLO PCP4 PCSK1 PCSK2 PCSK7 PCYOX1L PDC PDCD6IP PDCL PDE1A PDE6B PDE6D PDGFRB PDHA1 PDHX PDIA6 PDLIM4 PDLIM5 PDPN PDYN PEG10 PER3 PEX11B PEX3 PEX6 PFKFB3 PFKM PFN2 PGAM1 PGAP4 PGCKA1 PGF PGK1 PGM2L1 PHACTR2 PHF24 PHF3 PI4K2A PI4KA PIGN PIGO PIK3CB PIK3R1 PIP4K2C PITRM1 PKN2 PKP4 PLA2G6 PLCB3 PLCE1 PLCL2 PLG PLGRKT PLIN2 PLK2 PLK4 PLOD2 PLP1 PLPBP PLXNB1 PLXNB2 PML PMP2 PMPCA PNISR PNMA1 PNMA8A PODNL1 POGZ POLB POLR1B POLR1C POLR2C POLR2L POLRMT PON2 POP4 POP5 POU2F1 POU5F1B POU6F1 PPFIA1 PPFIA4 PPFIBP1 PPIC PPL PPM1A PPP1R12A PPP1R7 PPP2CA PPP2R2B PPP2R2D PPP3CA PPP3CB PPP3R1 PQBP1 PRDM14 PRDM9 PREPL PRG3 PRKCA PRKCB PRKD2 PRMT2 PRPF18 PRPF31 PRPF6 PRPH2 PRR11 PRR3 PRR36 PRR7 PSEN2 PSG1 PSG4 PSG5 PSMA5 PSMB2 PSMB3 PSMB7 PSMC4 PSMD6 PSMD8 PSME4 PSPC1 PTBP1 PTGER3 PTH2R PTMA PTP4A2 PTPN13 PTPN3 PTPRO PTPRR PTTG1 PUS3 PVR PXDC1 PYCR1 PYGB PZP QKI QRSL1 R3HCC1 R3HDM1 RAB11A RAB13 RAB14 RAB2A RAB31 RAB38 RAB3B RABEPK RABGGTB RAD51C RAD51D RAI14 RALB RALGDS RALYL RAMP2 RAN RANGRF RAP1GDS1 RAPGEF3 RAPGEFL1 RARRES2 RASAL2 RASGRF1 RASL10A RASL11A RASSF4 RBKS RBL1 RBL2 RBM12B RBM5 RBP4 RCBTB2 RCHY1 RECQL REEP1 RETREG1 RFC2 RFX4 RFX5 RGS1 RGS12 RGS17 RGS4 RGS5 RGS7 RHBDF1 RHD RHOBTB3 RHOC RHOJ RHOQ RIC3 RIMBP2 RIMKLA RIMS2 RIN2 RIOK3 RIT2 RMDN3 RNF10 RNF128 RNF150 RNF181 RNF19A RNF19B RNFT2 RNPEPL1 RNPS1 RO60 ROCK1 ROCK2 ROR1 RP2 RPA3 RPGRIP1L RPH3A RPL18 RPL35A RPP40 RPS27 RPS6 RPS6KA5 RRAGA RRBP1 RSBN1 RSL1D1 RTN1 RTN2 RTN3 RUNX3 RUSF1 RWDD2A RWDD3 RXRB SACK1C SAFB SAFB2 SALL2 SANBR SASH1 SAYSD1 SCAF11 SCAF4 SCAND1 SCARA3 SCCPDH SCD SCIN SCN3B SCRIB SDC4 SDHAF1 SEC11A SEC22C SEC23B SEC24D SEC61A2 SECISBP2L SEH1L SEL1L SELENOI SELENOP SELPLG SEMA4C SEMA5B SEMA6A SENP5 SEPTIN7 SEPTIN8 SERPINA2 SERPINA3 SERPINF1 SERPINI1 SERTM1 SETD6 SEZ6L SEZ6L2 SF1 SF3B5 SFN SFSWAP SGK1 SGTA SH3GL2 SHANK2 SHISAL1 SHQ1 SHROOM2 SI SIRT3 SIRT5 SIVA1 SKIC8 SKIL SLAIN2 SLAMF7 SLAMF8 SLC10A3 SLC12A5 SLC13A4 SLC14A1 SLC16A1 SLC16A5 SLC17A7 SLC19A1 SLC1A1 SLC23A2 SLC24A3 SLC25A12 SLC25A14 SLC25A16 SLC25A4 SLC25A41 SLC27A4 SLC29A2 SLC2A3 SLC35A5 SLC35B1 SLC35E1 SLC37A4 SLC44A1 SLC49A3 SLC4A4 SLC60A1 SLC6A7 SLC7A11 SLC7A8 SLC9A6 SLC9A8 SLCO1B3 SLCO2B1 SLFN12 SLIT3 SLITRK2 SLITRK5 SMAD5 SMARCA2 SMARCA4 SMIM17 SMOX SMPX SMYD3 SNAP25 SNAP91 SNAPC3 SNCA SNCB SNRNP27 SNRNP48 SNRPA SNX10 SOAT1 SOAT2 SOCS1 SOCS3 SOD1 SON SORBS1 SORCS3 SORD SORL1 SOX2 SOX5 SOX9 SP100 SPAG9 SPATA31E1 SPATA6 SPATS2 SPATS2L SPECC1L SPEN SPG11 SPINK4 SPINT2 SPIRE1 SPMAP2 SPN SPP1 SPRR1A SPRY1 SPSB3 SPTLC3 SRD5A1 SRD5A3 SRGAP3 SRRM2 SSH3 SSPN SST SSX1 ST14 ST3GAL2 ST3GAL6 ST6GAL1 ST6GALNAC5 ST8SIA3 STAC STAG1 STAG2 STAT2 STAT3 STAT4 STAT5A STAU2 STK17B STMN2 STOML2 STRAP STX16 STYK1 SUB1 SUCLA2 SULT4A1 SUPT4H1 SUSD4 SUZ12 SV2B SVOP SYN2 SYNJ1 SYP SYPL1 SYT1 SYT11 SYT5 TAC1 TACC2 TACO1 TAFA1 TAGLN3 TANK TAPBPL TAPT1 TARBP1 TARS1 TAS2R1 TASL TASP1 TBC1D30 TBC1D8 TBC1D9 TBCC TBCEL TBL1X TBL1XR1 TBPL1 TCEAL2 TCF12 TCF20 TCF21 TCF4 TCF7L2 TCP11L1 TDP2 TDRD10 TEAD1 TEDC2 TERF2IP TES TET1 TEX30 TF TFAM TFEB TFR2 TGFB1I1 TGFB2 TGFBR3 TGIF2 THBS1 THBS2 THOP1 THUMPD2 TIFA TIMM17A TIMM8A TIMP3 TJP1 TJP2 TKTL1 TLE1 TLE3 TLL2 TLN2 TM2D3 TM7SF3 TMC6 TMEM106A TMEM120B TMEM123 TMEM158 TMEM208 TMEM231 TMEM242 TMEM268 TMEM38B TMEM47 TMEM87A TMEM8B TMPO TMT1A TNC TNFRSF10B TNFRSF25 TNFRSF9 TNFSF10 TNFSF13 TNIP2 TNMD TNNC2 TNPO1 TNPO2 TNS1 TNS2 TNS3 TOB2 TOMM20 TOX3 TP53INP1 TP63 TPCN1 TRAF1 TRAF3IP3 TRAK2 TRAM1 TRAPPC2 TRAPPC3 TRHDE TRIB1 TRIL TRIM2 TRIM22 TRIM37 TRIM38 TRIM5 TRIM58 TRIM68 TRMT61A TRO TRPC3 TRPC6 TSPAN10 TSPAN13 TSR1 TTC19 TTC28 TTLL1 TUBA4A TUBB3 TUBB4B TUSC3 TXN TXNDC9 TXNIP TXNL4A UBASH3B UBE2B UBE2D2 UBE2I UBE2M UBE2Q1 UBE2V2 UBE2W UBE3A UBE4B UBN1 UBQLN4 UCHL1 UCP2 UGP2 UNC13A UQCRB UQCRC1 UQCRC2 UQCRQ URGCP UROS USH1C USO1 USP12 USP25 USP34 USP39 USP4 USP48 UTP23 UTP4 VAMP5 VARS1 VCAM1 VCAN VDAC1 VDAC3 VEZF1 VGLL4 VIM VLDLR VPS26C VPS8 VRK1 VRK3 VSNL1 VTI1A VTI1B VWA8 WAPL WARS1 WAS WASHC4 WDHD1 WDR37 WDR54 WDR7 WDTC1 WEE1 WFDC1 WIPF2 WNK1 WSB1 WWTR1 XAF1 XRCC6 YAP1 YDJC YES1 YTHDC1 YWHAB YWHAH YWHAZ ZBED1 ZBED8L ZBTB20 ZC3H15 ZCCHC24 ZDHHC23 ZEB2 ZFP36L1 ZFP36L2 ZFP41 ZFP69B ZFR ZFYVE21 ZGPAT ZHX3 ZIC1 ZNF14 ZNF148 ZNF157 ZNF160 ZNF174 ZNF205 ZNF214 ZNF217 ZNF232 ZNF235 ZNF280B ZNF3 ZNF335 ZNF395 ZNF426 ZNF428 ZNF446 ZNF473 ZNF484 ZNF518A ZNF556 ZNF605 ZNF674 ZNF710 ZNF721 ZNF780A ZNRD2 ZWINT ZZEF1
Column: 41598_2018_20959_MOESM2_ESM.xlsx-Supplementary_Table_S6-Unnamed_2
Caption: Supplementary Dataset 1

Paper: PMC5859169 (part 2 of 4)
